Paper: PMC11987648
Source: Rummagene, which extracts columns of genes from supplementary tables. Genes are given as human symbols even where the study used another organism, and not in the table's order.

Column: mmc1.docx-0-Target_gene
Genes (14): ATG5, ATG7, CASP1, CASP3, GSDME, IL18, IL6, MAPK8, NLRP3, PINK1, PPARA, SQSTM1, STING1, TLR4
